Source: Rummagene, which extracts columns of genes from supplementary tables. Genes are given as human symbols even where the study used another organism, and not in the table's order.

Genes (15): MARCHF11 ZNRF1 ZNRF2 MARCHF1 MARCHF3 RNF152 SMURF1 RNF167 TRIM16 MARCHF8 MARCHF9 DTX3L RNF183 NEDD4 MARCHF2
Column: KAUP_21_2469206.nxml-Table_3-E3_Ligase_Complex

Paper: PMC12285598
